Source: Rummagene, which extracts columns of genes from supplementary tables. Genes are given as human symbols even where the study used another organism, and not in the table's order.

Genes (460): CDK2AP1 EML6 PPARGC1B PIANP AMBP BRMS1L TFR2 APOA5 MRO NAV2 OR2A12 RASGEF1C ABI3BP RAP2B GAP43 SEC14L6 SORCS1 EBF2 TRPM2 KLRF2 C1QTNF7 GNA15 ZNF503 RTF2 TPP1 SIX3 DDX11 PUS7 ESRRB DNASE2 RGS3 CSMD1 MAD1L1 PSG3 SUCLG2 SULF2 ARHGAP25 PTPRD DRD2 ADGRL2 INPP5B JRKL CALD1 ZNF831 PROCR MRPL27 TDRP NCF2 POM121L12 FANCC RGPD3 FTO ORAI2 DEFB134 ZC3H6 CFAP46 FEM1A MRPS23 SEPTIN9 DLX5 FSCB FHDC1 ELMO1 PIK3R2 DIP2C PHF19 MLLT10 CXCR4 ADRB3 SSH2 TPO KEAP1 KLHL36 FIS1 ZNF763 NRP2 PLXNA2 CCDC63 FADS2 TSHZ1 MIX23 PITPNA KNDC1 GARRE1 NINJ2 PNPLA7 MMRN2 ITM2C SH3D19 CBY2 FURIN CTDP1 PXDC1 KRT23 FIZ1 TSHZ3 OR1J4 ATP10A PRKAG2 SNX8 DYNLT2B CNBD1 SCNN1B PLXNA4 WIPF3 SEMA6D TUBA3D EPS15L1 LILRA6 CDC42EP5 RAB31 NAAA MYCN PTPN14 ABHD16B BEND3 XXYLT1 DAAM2 KCNN4 NTN5 INPP5D GPR141 GCFC2 ACTR3C RIT2 DEPDC1B MYH14 ELAVL3 NEK6 TBX5 ERVFRD-1 MANEA PRSS57 PHOSPHO1 ST8SIA2 JRK RNF212B MYOM2 EBI3 TFF3 RGS12 KCNMA1 TNFSF9 KCNMB3 SLC7A5 ADGRF3 TCEAL5 FAN1 ZNF804B KCNQ1 SLC22A8 SLIT2 ZWINT ASS1 NKX6-2 CERS1 LYNX1 SMAD7 RGS22 NHERF2 EIF3CL AUTS2 FOXE1 FAM174B EHBP1 SUSD2 CYP2D6 ADGRL3 ROBO1 STIM2 CPZ SH2D6 HGFAC PITX2 SPACA1 GJC3 CEP78 VWF NCAPG2 SETD1A LRRC72 MAP1LC3A DST DEF6 MDH1 OR1M1 UBE2F CSNK2A3 CAMK2N1 ASTL KCNJ12 SIL1 WFIKKN1 RPS7 CAP2 POU3F4 INTS3 SMARCA4 TMPPE ACSBG2 ADARB1 ZNF454 DYSF MED13 ZNF354C KLK4 ADARB2 HNRNPD GIN1 IGF2BP2 ASPG COL26A1 SHC2 GDF3 FSIP2 UGGT1 RNF146 CLDN10 CDCA8 SLC9A8 SMPD1 TRIM6 C4orf36 IFT38 LAMP3 KIF2B CRYBA1 DPP7 SLX4IP MNMIP1 F2RL1 JADE1 OLFM2 CFAP418 NTN4 MAN1A2 ALPK3 CLDN14 CBR1 SVOPL ADAMTS7 AKAIN1 LMNTD1 ELK3 TSPAN17 LRRC3 TRIOBP GNAI1 TSNARE1 TCF3 LSR ARHGAP5 KIFAP3 GPR12 NWD1 UBALD2 HKDC1 FOXD4L3 PRDM6 UTS2 AK8 UMODL1 S1PR4 ATP2C1 SLC22A23 CRYBB2 D2HGDH CAMK1 CUEDC1 LOC102724200 PLGLB2 CHAC2 FAM110B SSMEM1 SPATS1 PSAP MINK1 ENC1 TLE3 N4BP2 THAP5 TAF4 PML STK32C ZC3H4 SLC18A1 GIPR ANKFY1 ZNF687 NMRK2 NEDD1 NRBF2 PARP4 CD276 MS4A12 LRFN1 WDR33 TBL3 NPAP1 ABLIM3 FKBP8 CELA2B ADRA2C PODNL1 GATA5 LRTM2 CABLES1 ZNF398 CFAP77 CCDC124 SLC7A14 CORO2B TLNRD1 VWA5B1 IRGC TCF7 POLD1 ZNF746 OBSCN CYP27B1 ENG PRMT2 GPR63 LRRC19 CCDC192 EPHA3 WSCD1 NPPC FANK1 LOC101929614 WNT8B CCN2 NCOR2 PRDM7 OR2Z1 DPEP2 BPIFB3 PEG10 MICALL2 MICB KCNN2 FAM222A COX7C CLEC12A STRA8 COBL WIF1 AFF3 LAPTM5 XDH PAK1 MUC16 SOS1 URAD DELE1 RRAGC FOXD4L5 PCBD1 ZSCAN21 TNRC18 OR52A1 CIB4 ANKRD29 SLCO4A1 NANOGNB KCNAB3 SPACA7 LIN54 GREM1 FTCD PCBP3 TEAD3 RAP1GAP2 CALML5 TUSC3 SLC20A2 CEP120 ATG10 ZNF208 PABPC4L SUMO3 SLC38A3 AGAP1 CRLF2 CDH15 SYNGR1 SLC14A1 CPQ SEPTIN14 ADAR SOHLH1 SLC7A10 ETS1 RPA1 AMDHD1 PIAS4 PCSK5 OR10H1 CAB39L TREM1 DENND1C CHST15 SLC12A9 ENTPD8 FBXL14 WDR97 OR10W1 LITAF WSCD2 SYT14 FBXL22 PABPC3 ISLR CPT1C KLHL30 SLC13A4 GOLGA6A CDHR4 CIITA PIK3R5 EPS8L1 PGGT1B EPCIP FRMD3 ARRDC3 RLF FGF20 RIPOR3 TCAF1 RAB11FIP4 CCDC178 POC1A KCNAB1 TMPRSS9 DIO3 NEURL1B ZNF729 BIN1 IL1R1 NRBP2 DCST2 NSUN4 ACOXL DAB2IP POLRMT FAT1 ZNF710 EPN1 PBOV1 KLHDC10 IZUMO3 NOCT CRACR2A DISP3 SAMD7 FHIT DCAF10 CTNNBIP1 TRIB1 NTNG2
Column: supp_gr.276665.122_Supplemental_Table_S4.xls-C_polar_vs_C_mural_Hyper-Unnamed_5
Caption: Supplemental Material

Genes (90): JAKMIP1 SCN4B IQSEC3 PPP2R2B NUP210 SLC60A2 TFF3 ALKBH5 FAM170A ELF2 BICRAL PROCR DPEP1 RPS9 FST RBFOX1 OPRM1 NPY BANP NFIC IGSF22 MGMT RNF217 NDUFAF8 PHACTR1 STAG1 CMTM1 ERBB4 ADARB1 HPSE2 MCCC2 NKX6-2 IGF2BP1 PRR23E KCNJ11 USP25 GGT1 KCNK9 LIN9 ZDHHC5 APOL5 ZAP70 MFNG UTP11 SLC6A11 LSP1 TTC34 CDT1 BSG COL24A1 THSD7B TBCD KCNH2 PPP1R15B RBL1 MIEF2 MFAP2 THOC5 GYPC AKR1C3 FAM124B TESC KIF26B PCOLCE2 ME1 EFS MUC2 LRRK1 TOLLIP DUSP14 NRXN3 NRG3 TTI1 TK1 HELZ NOL7 CHID1 RPS6KA2 DCT PLEKHG4B ONECUT2 MOB2 ANKRD30A PDIA2 BEGAIN MEAK7 MTHFD1L NOS1AP SLITRK6 NTM
Column: supp_gr.276665.122_Supplemental_Table_S4.xls-C_polar_vs_C_mural_Hypo-Unnamed_5
Caption: Supplemental Material

Genes (445): ABL2 TNFRSF6B PPP1R12A SFRP5 PABPC4L GABRG3 EFR3B THSD1 KANK1 FBLN1 TRIP4 MUC6 G6PC3 ARHGAP8 ZSCAN18 ADGRD1 SURF4 PSMB4 IFT57 PUM2 RGS12 ASB16 HGSNAT TAFA2 FANCC C1orf21 USE1 MIXL1 BEND4 FAM8A1 CASZ1 FOXN4 TGIF2LX HMGN5 CCDC71L ZBTB7A ABI2 GTSF1L DOK5 DCTN1 NBPF1 KDM4B CDH26 TMPRSS5 PHYHIP ANKRD27 SPRY1 TELO2 HCN1 MEAF6 KIF21A TNFRSF11B GPALPP1 OCA2 NXN C22orf23 MRPL21 PPP4R3B RNF114 MGAM NELL2 NDRG3 EBNA1BP2 PRELID2 ZNF257 RAPGEF1 SDK1 TSHZ1 CCNK CEBPG MGMT MDM2 UCP3 TNP1 MSH2 RIMS2 CCDC127 ATP9B C4BPA MMP16 DIP2A THADA DLG1 SIL1 METTL13 H6PD COX6C SDHAF3 SLC39A3 SCPEP1 CCDC88C POLE BAZ2B RARS1 ANO6 PLEKHG1 SLC35E2B AARSD1 SEC61A1 NDUFB7 AKAP7 SLTM SPPL2B CYP26B1 NOPCHAP1 KRAS GOLPH3 CFAP36 PDCD5 POU2F1 SPATA19 ZNF138 PRKAR1B ICE1 MIS18BP1 KIF26B NECAB1 TPX2 PTK2B WDR48 IPO8 TTLL8 ZNF568 LARGE1 BICRAL FHIP1B GBX2 NEMF PMF1-BGLAP USP6 CMIP GABBR2 CARM1 IGSF9B FBXO36 NOC4L MRPL28 ZNF554 CDV3 GOLGA1 LIPC POFUT2 ZBTB17 NAT8 MTHFS DLGAP2 CHMP6 MARCHF8 ZNF385D DNAH1 NBEAL2 TUT7 SCX DYNC1I2 CEP170B CACNA1C GOLGA3 KIF13B CTDP1 ANKRD9 RFC1 ZNF660 ZMYND12 FBXO33 CHCHD4 DNAJB13 POLR2J3 HIPK3 GNPTAB TRAP1 FRMD4B ZFYVE21 NAPG SULF2 SMG6 SH3TC1 LLGL2 TPPP ACADS KLHL32 EP300 SEPTIN9 RASGRF1 NIPA1 EDA GRIN2B CLSTN1 UBAC1 PNPT1 MITD1 ZSWIM6 MTHFD1 TMEM161B BTBD2 RPUSD2 SLC6A15 OR5D18 FCHO2 ZCWPW2 TBC1D22A FAM117B NDE1 GNA14 ERC2 NRL CCDC43 TANGO6 ETS1 TLX3 SYNE1 MED9 PREX1 ASMT C4orf50 IRX1 FOXK1 ZNF605 AHSA1 TMEM181 MLXIP SCAMP4 CDH22 GARIN2 DNAH10 HMBS SAA1 CCNDBP1 ADARB1 SDR42E1 CCND2 STXBP4 CPEB1 MTERF4 TCF24 RIN3 ACACB ARL6IP6 ARPC1B MTMR6 CAAP1 PIGG PPP2R3C PRDM15 BRSK1 SORBS2 POMGNT2 SIN3B TRIP13 EIF4E SCYL2 AMN SLC45A3 ESYT3 TMEM51 GRID2 SLC16A4 EXTL3 NUBPL LARS2 PHYHIPL FBN2 GEM CNDP1 TEKT5 NKX6-2 DLX2 KIAA1958 PREP CLTA GALR1 TCF4 PEAK1 PHF19 PIAS1 PNPLA7 DERA CCR4 SRP9 STK24 KBTBD3 CASR TERT SLC9A3 COL6A2 KLHL29 PTH2R KLC2 MED18 KATNBL1 FHIP1A ADAMTS1 DYNC2I2 TMCO5A WDR27 SI CCDC7 DOCK1 NCK2 ZNF347 BIRC6 HIVEP1 RNF11 MYH14 VPS53 CPAP ALDH2 PISD GRB14 AGAP4 RABGAP1L PIK3R3 MTMR7 AKAP8L INPP5E GRHL3 PDE1A AKAP6 SLC8B1 LANCL2 CHFR PTPN2 DHX35 TSKU TSPYL6 DCUN1D1 CEP72 USP22 TRIM69 EFHB HSD17B12 ZNF653 MATK PRMT8 PKP2 ROBO2 GCNT3 GTF2A2 AGBL2 EPN1 UBR3 PSME3IP1 KIF16B TMEM200A FGF7 AFG3L2 ST3GAL5 LRP8 PARN ANKLE2 KIF23 CDKL4 SMARCA4 GOLIM4 ZNF23 TUBG2 GET4 ZNF747 DUSP14 EPN2 PHACTR4 ZHX3 SHOX ZNF254 P2RX2 CDYL PHLPP1 ING3 FREY1 CALN1 RPE ARFIP1 CFAP54 SCFD2 MON2 TM9SF2 SFMBT2 CXXC4 KCNG2 SHROOM3 APBB2 PCMTD2 APBA2 RNH1 FAM186A TACR3 PPP1R12B MYO1E TBC1D14 HSBP1 COMMD1 C19orf44 ZSCAN30 NAV2 VPS4A LINGO2 WNT5A PARP14 KDM4C YWHAE TULP3 SHCBP1 TRAK1 AKAP10 WDR1 EMB ADSS1 CELA2B TRPM4 UTRN MLF2 NEURL4 DPY30 GGT7 RSBN1L GLT1D1 NOS1AP S100Z PRKAR2A PTPRS MARK4 DRD4 BPNT2 DISP3 SHANK2 NEK6 KIAA0930 ZNF444 EHD2 KIF11 SYNE2 ADGRV1 GATA3 NFIX TSHB PDE7A TBCD PPP2R5C GRK2 EPAS1 SCN8A CDH20 CHERP SLC4A11 DIP2C TMEM120A
Column: supp_gr.276665.122_Supplemental_Table_S4.xls-C_TE_vs_C_ICM_Hyper-Unnamed_5
Caption: Supplemental Material

Genes (141): KIAA0319L ARC TAL1 TFAP2B NKX1-2 GUCY2D CTU1 CCND3 ACSL6 GPATCH2 PLCL1 SLC11A2 MACF1 DCDC2 ATP2C1 FGFBP3 TSSK1B COMT DLG2 PTGFR INTU TRO WNT7B GPR35 THSD7B FHDC1 MARCO CD58 ZNF420 TMEM121 RAP2B CCN2 SLC45A4 SYT2 KIF1A ZNF705B POLR2D FAM149A PRKAG2 RIMS2 AKTIP TPSG1 BEGAIN TNNC2 GSX2 BBIP1 SALL1 DCP2 ZBTB47 RASGEF1C ULBP3 N4BP1 DACT1 PYCARD SGPL1 ARMC5 GPRIN2 OR13C9 CACNG8 OR10G7 NUDT12 DNAJA4 PAPPA2 SMIM20 SV2C XIRP2 CELF4 JAKMIP2 KLK4 CCHCR1 SP3 MOCS3 GAS2L1 CYCS ADAMTS10 PDHX CALHM2 NME7 MLXIPL MAP1LC3C NUBPL LRRC18 ASAP2 ZNF732 DCTD CCT2 RGS12 GTPBP8 VAT1 TSHZ2 ELFN1 OR4A5 PABPC4L SLC25A2 ACTRT1 SLC25A18 LIPH IRGC TEX29 PLEKHG4B ZNRF4 AMZ1 EPDR1 ARSD LRRC37A NHP2 VOPP1 HTRA1 MAP1B ZBED1 ARFGEF2 CNNM2 ELAVL3 IL6 RGS3 ZNF716 SDK1 IMPG1 C9orf43 KCP SLC4A2 EVA1B DNMT3L ANKS1A NSUN7 VSTM4 ODF2 CPN1 AEBP2 SNX30 FEM1A ACTRT2 CSDC2 TST PLAAT5 ZNF148 MROH5 PKD1L1 TRIM62 ST8SIA4 ASPDH
Column: supp_gr.276665.122_Supplemental_Table_S4.xls-C_TE_vs_C_ICM_Hypo-Unnamed_5
Caption: Supplemental Material

Genes (169): DAB1 SPTBN4 NCS1 ABL1 ATP2C1 DEUP1 ZNF695 TBX5 PHYKPL BARX2 SRFBP1 IRF4 FGF3 SPRR2F DOK5 DPYSL4 NWD1 DHRS2 LRP1B PIK3R6 PWWP2B MECOM ACR ADAMTS10 CCR1 CPN1 UTF1 TLR3 GPR35 EIF4E1B FOXD4L5 SPRY2 FEM1A TSPAN11 NR5A2 SSBP3 DEDD2 ANO3 ZNF227 SLC35G6 CTSF ANKRD30A F7 RAMP3 GPR141 SSH2 KLHL14 LRFN3 POP7 FAM9A GLRX3 VWC2 INAFM1 LATS2 RTN1 PRSS55 BIN1 EBF2 LACTBL1 CCBE1 SPDYE6 ATP9B MAP3K19 KNDC1 E2F1 CRYBA1 SH3GL2 USP17L3 ITPKA CDK14 FAM174B KCNK9 ARID3A SOX1 NKX1-2 ZNF784 EPDR1 CHST8 MGMT TSPYL5 NPIPB6 ZNF20 CLGN ADGRL4 CCN2 GIN1 NPHS1 MPL FBXO15 RET GRIP2 C12orf42 DACH1 ARHGEF4 DNMT1 SIRPA PALD1 LANCL2 ZWINT GCFC2 LSP1 FRMD3 ADGRB1 SPACA1 PDK4 ZNF875 BOLA2B SEC61A1 FAT1 NKD1 C1orf94 CCDC66 MFSD6L FSTL5 SBNO2 OGDHL SLC39A10 SLC37A2 TEKT3 HCN1 FBXL14 CCER2 SLC27A5 MACROH2A2 SFRP5 MAGEL2 SALL1 UST EPS8L1 TSPAN4 DCN THY1 ZNF396 MUC2 MNMIP1 RHOT2 NREP DIP2C BTBD17 AKTIP ALG10B SMC6 REEP4 LAMP1 COMP POU4F1 XRCC4 MUC5B CAPN12 SLC25A25 GTPBP3 PIEZO1 LENG1 MBL2 ATP2A1 PIK3AP1 FLRT1 CYP51A1 ADAP1 KCNV1 SLC17A9 ZMIZ1 TOX3 MEAK7 SYT4 ABR GP9 RAN CBR1
Column: supp_gr.276665.122_Supplemental_Table_S4.xls-T_mural_vs_C_mural_Hyper-Unnamed_5
Caption: Supplemental Material

Genes (29): PLCB1 POLD4 B3GLCT LUZP4 SLC51A C2orf81 THOC5 ALPP GAL PHACTR1 ZNF562 TP53TG3 SHKBP1 BRF1 SLC28A3 ZNF195 EPDR1 GUCY2D LENG1 PTPRN TMC4 CHST5 MAT2B ARHGEF4 FOXO3B HSPB3 LZTS3 ONECUT2 SORBS2
Column: supp_gr.276665.122_Supplemental_Table_S4.xls-T_polar_vs_C_polar_Hyper-Unnamed_5
Caption: Supplemental Material

Genes (292): OR10W1 TDRP SHOC1 LOC101060341 IQCJ-SCHIP1 SCAI TMEM235 PSMF1 PARP4 DUSP22 HAVCR1 ZNF888 GOLGA1 KRT23 SLC16A4 RIMBP3 RNF11 TLL1 COX18 ST6GALNAC6 PHACTR3 IPO5 KYNU GRM5 BHLHE40 RAPGEF2 CHD6 EGR4 CDH19 SRR FOXO3 BHLHA15 RDH13 ZNF438 AGPAT4 DGKD CYP26B1 INPP5B PLEKHG7 LHFPL3 XXYLT1 ZSWIM4 CRLF2 TCERG1L CNTLN PRAG1 PACS2 DHRS9 MXD4 TASOR BCL7A G2E3 GINS3 FBXO17 COL9A2 EPHB4 JAKMIP3 PTPRS EMILIN2 ZNF254 ZFYVE28 FAM228A RGL1 MED15 IL12RB2 TMTC1 ADAMTS15 SMARCA2 GTF2A1 RAB7A IL17REL GP6 IDUA VPS13B DNAJA4 OR2A5 MAT1A CXorf51A EMB PLOD2 INSL6 VPS53 TBC1D30 NPHP1 FAM193A SNRPE CD180 USP43 DGLUCY HNF1A ANKFY1 HAPSTR1 RASA3 CDH15 MPZL1 MUC12 CIB1 NLGN1 CTNNA1 A2ML1 PRKX PRDM13 MYL9 LPAR6 FAM50B POFUT2 TNXB PDCD2 HECTD2 SMYD4 GPR17 NEDD9 PNPT1 ZNF275 INTS6 GAK LOC101929614 ADAMTS1 DRG1 HLCS MMP17 DIP2A RYR2 ITPA NBPF1 LDHAL6B CEP112 CPLX1 TPRKB MTNR1A PLCL2 TEX46 LOC101930434 HAS2 SDK1 ADRA1D LIFR NISCH TOP3B USE1 EXOC6B ITGA8 HARS1 KCNK9 CHMP1B ZNF660 AGTR2 CAPZB CSMD1 LIMK1 PPP2R3A NAXD PGGT1B COBL SLC43A2 PACRG MTCL1 ANO10 PACSIN2 CKS2 DLEU7 SAMD9 GRTP1 DLGAP5 GJA10 SWAP70 ADGRV1 WNK1 KNL1 KLHL26 UTS2 CHRNA6 MYO6 GAGE2A GAPDH C19orf25 ZNF331 RNF217 HUNK PNPLA6 FAM153A ARHGEF6 GOPC CACUL1 CFAP46 TYW2 PCBP3 TOP1MT EREG NANOS2 FSTL4 SRSF10 SLC35G5 CEBPG MCCC1 RNH1 RALGPS1 HEATR6 XPNPEP1 KIAA1614 RNF126 MAP4 ZNF606 KNDC1 MON2 RNF4 PTPRD FBXL20 C7orf33 GPR135 OR13A1 DCUN1D1 PLS3 SCX RASGEF1C CTCFL SPON2 FAM241B JAK1 GPHN FTCD FAM53A HDAC4 CRYM TRIM5 ROS1 EHBP1 OAZ2 DLC1 WDR25 CLASP1 PCYT1A YTHDC2 FAM47A GJB7 CLTA DIPK2A ADAMTS13 RHPN2 DLGAP2 NFE2L3 PRDM7 NUP35 PDGFA DEF6 CAVIN4 MANF TIAM2 CHSY3 DDX60 FCHO2 EP400 SPIN4 PIK3R2 EXTL3 CAP1 SELL KAZN OR10G3 C2orf81 OR1G1 DNAI1 XRCC2 GYPC PIMREG MUTYH PARD3 ISCA1 CRB2 TSPAN15 ZNF74 CD83 TRO ANXA2 NLRP1 HSD17B4 PLEKHN1 NFATC1 OASL NAAA CD46 ATP6V0C EHD2 CPT1C LRRN4 RNF112 ZNF714 TBC1D14 PSMC1 ASMT NOVA1 TLX3
Column: supp_gr.276665.122_Supplemental_Table_S4.xls-T_polar_vs_C_polar_Hypo-Unnamed_5
Caption: Supplemental Material

Paper: PMC9528977 (part 3 of 3)
